Paper: PMC7167517
Gene lists read by software from the paper's tables and supplementary files (Rummagene). Names were converted to human gene symbols, whatever the organism studied; row order is not kept.

Column: main.nxml--Gene
Caption: genes, incurred somatic mutations, mutation type, frequency, zygosity and other data are listed in **Table 2**  Somatic mutations detected in 46 Egyptian BC patients:KITExonic; splicingTSC1ExonicTSC2CEBPAKRASPDGFRAPTEN1VHLNOTCH4STK11
Genes (10): CEBPA KIT KRAS NOTCH4 PDGFRA PTEN STK11 TSC1 TSC2 VHL
